Paper: PMC7450998
Gene lists read by software from the paper's tables and supplementary files (Rummagene). Names were converted to human gene symbols, whatever the organism studied; row order is not kept.

Column: peerj-08-9627-s007.txt--ENSG; peerj-08-9627-s007.txt--Symbol
Caption: 26 genes with a correlation over 0.9 and a degree over 50 in the network  Click here for additional data file
Genes (26): DOCK2 IL10RA SASH3 MS4A6A ARHGAP9 CD3E SIRPG NCKAP1L ITGAL CD4 CD53 CCR5 SNX20 CORO1A RASAL3 MYO1F CD48 EVI2A HAVCR2 LAPTM5 CD2 BTK LCP2 FERMT3 EVI2B WAS

Column: peerj-08-9627-s005.txt--V1; peerj-08-9627-s005.txt--SYMBOL
Caption: 13 metagenes corresponded to various immunocyte types  Click here for additional data file
Genes (123): IL5 IFI44L FBLN7 PRKCB FOXP3 KLRK1 TNFRSF18 TNFRSF8 IKZF1 INPP5D CD53 TNFRSF9 IL2RG IFI44 CD3D LGMN HLA-DRA ARHGAP25 GIMAP4 TNFSF9 HLA-DQB1 CD68 IFIT2 HLA-DMA LCP2 HLA-A CD28 CCR2 KLRF1 GMFG RIGI VSIR SGPP2 SLAMF1 STAT4 CD27 CYBB TIGIT IFIT1 ICOS RAC2 CCL5 IL32 LGALS9 BTLA PDCD1LG2 RSAD2 ARHGAP15 CD2 EVI2B LCK CD200 CD40LG GIMAP5 SELL STAT1 TNFSF8 LAIR1 CXCL13 MMP9 HLA-B LAG3 MX1 OAS3 CD226 KLRC1 HS3ST2 ICOSLG SLA IL4 TNFSF15 TNFSF4 GBP1 NECTIN3 HLA-DRB4 PTPRC CD40 GPR15 CD58 TNFRSF25 CLEC5A PIK3CD SH2D1A GZMK CD48 CXCL11 ITK IRF1 FGL2 CD247 CD70 TNFSF18 IRF8 HERC6 HLA-G PLAC8 GZMA PDCD1 HAVCR2 HLA-E TM4SF19 GPNMB TNFRSF4 CXCL10 HLA-C CSF2RB LPXN FUCA1 OAS1 CORO1A CD160 CTLA4 CD274 CD244 IL7R GZMB CCR7 IL10RA PRF1 LTB TNFSF14 HLA-F HCLS1

Column: peerj-08-9627-s005.txt--ENSEMBL
Caption: 13 metagenes corresponded to various immunocyte types  Click here for additional data file
Genes (122): CTLA4 HLA-F IL7R TNFSF14 CORO1A FOXP3 CD244 ARHGAP25 CD40 MMP9 IRF1 IL4 OAS3 GZMA HCLS1 STAT1 IFI44L GPR15 CLEC5A TIGIT PRF1 CD48 FGL2 TNFSF9 LAIR1 SH2D1A LGMN LCP2 NECTIN3 LPXN MX1 HLA-DRA FUCA1 CD27 IL5 CD28 SELL CD40LG TNFSF8 CXCL11 OAS1 ITK IFI44 IKZF1 IL10RA GIMAP4 HLA-A GIMAP5 CD226 ARHGAP15 TNFRSF18 LAG3 CCR7 IFIT1 PIK3CD STAT4 INPP5D KLRF1 TNFRSF9 HLA-C HLA-B TNFRSF4 RIGI TNFRSF25 TNFSF4 HLA-DQB1 ICOSLG SLA KLRK1 CD58 HAVCR2 IFIT2 HLA-DMA GPNMB IL2RG CD200 CD53 GZMK PTPRC LGALS9 CXCL13 PRKCB CYBB TNFSF18 GZMB CSF2RB TNFRSF8 SLAMF1 GMFG EVI2B CXCL10 CD2 BTLA CD3D HERC6 CCR2 CD160 PDCD1LG2 VSIR FBLN7 SGPP2 HLA-G PLAC8 CD70 GBP1 RAC2 CD68 TNFSF15 HLA-E LCK RSAD2 CCL5 CD274 ICOS HS3ST2 KLRC1 LTB TM4SF19 IL32 IRF8 PDCD1 CD247
